Paper: PMC10312999
Source: Rummagene, which extracts columns of genes from supplementary tables. Genes are given as human symbols even where the study used another organism, and not in the table's order.

Column: pone.0287769.s001.pdf-0-Gene_Name
Caption: as 100 μM stocks (KiCqStart® SYBR® Green Primers, Merck). Primer sequences are listed in **S1 Fig**  List of the used primers for Na+/K+-ATPase (NKA) subunits and the reference gene beta-actin (actb).(PDF)  Click here for additional data file
Genes (14): ATP1B3 FXYD5 ATP1A3 FXYD4 FXYD3 ATP1B2 FXYD7 ATP1A1 ATP1B1 ATP1A4 ATP1A2 FXYD6 FXYD2 FXYD1
